Paper: PMC6066469
Source: Rummagene, which extracts columns of genes from supplementary tables. Genes are given as human symbols even where the study used another organism, and not in the table's order.

Column: main.nxml--Gene
Caption: from the expression analysis due to the degradation of the tissue. As shown in **Table 3**  Association of gene expression with 5-year PFSEvent(n = 23)FasLABCC5MSH2CASP3CYP3A4
Genes (5): ABCC5 CASP3 CYP3A4 GAPDH MSH2
